Paper: PMC4494907
Source: Rummagene, which extracts columns of genes from supplementary tables. Genes are given as human symbols even where the study used another organism, and not in the table's order.

Column: oncotarget-06-11820-s005.xls-Sheet0-Upstream_Regulator
Caption: most likely key proteins causing the observed changes in gene expression (Figure 4B and **Supplementary Table 5**)
Genes (71): AR, ARF1, BCL3, BMP10, BMPR2, BTG2, CCND1, CDK4, CDX2, CEBPA, CLDN7, CREB1, CTNNB1, CYBA, CYP1B1, DPY30, E2F1, E2F3, E2F4, E2F6, EGFR, EHF, EIF2AK2, EP300, EPAS1, ERBB2, ERN1, EZH2, FAS, FOXO1, FOXO3, GDF2, HIF1A, HNF4A, HOXB3, IL2, IL6, JAK1, KDM5A, KDM5B, LIMA1, LYL1, MAPK14, MAX, MITF, MNT, MYC, MYCN, NCOA2, NEU3, NPPB, NUPR1, PAX8, PDX1, RB1, RBL1, RBL2, SBDS, SIN3A, SIN3B, SMARCA2, SMARCA4, SND1, SREBF2, TGFB1, TNF, TP53, TP63, UBE2I, UHRF2, YBX1

Column: oncotarget-06-11820-s003.xls-Common_Genes-Common_Genes_in_the_first_top_four_GO_Categories_of_cells_treated_with_starvation_or_with_crizotinib
Caption: insights into the mechanisms underlying the potentiation of TKI activity by starvation we chose H**3**
Genes (56): BARD1, BLM, BRCA1, CCNB1, CCNB2, CDC20, CDC25A, CDC25B, CDC25C, CDC45, CDC6, CDC7, CDK1, CDK2, CDT1, CHEK1, CHEK2, CLSPN, DBF4, E2F1, E2F2, ESPL1, FANCA, FANCD2, FANCG, FBXO5, HSP90AA1, KIF11, KIF23, MCM2, MCM3, MCM4, MCM5, MCM6, MCM7, MSH6, ORC1, ORC6, PCNA, PKMYT1, PLK1, PLK2, PLK4, PPP2R1B, PRC1, PTTG1, RBL1, RFC2, RFC3, RFC4, RFC5, RPA1, RPA3, SLC19A1, TOPBP1, WEE1
